Paper: PMC6188473
Source: Rummagene, which extracts columns of genes from supplementary tables. Genes are given as human symbols even where the study used another organism, and not in the table's order.

Column: elife-37551-supp4.xlsx-m_h_unchanged-Human
Caption: distributed between those enriched in mouse and those enriched in human (Figure 3B, S5B, **Supplementary file 4**)  Differential expression analysis results for mouse and human-enriched genes.Also mouse and human IDs for genes that are unchanged in gene expression between the two species
Genes (471): KDM5A, PTCH1, SECISBP2L, SLC44A2, KCTD3, TNPO2, BCL9, DHDDS, ADAR, ITCH, PIGS, NCOA6, DMXL2, WAPL, OGFOD1, SRI, SEMA6A, DNAJC7, TENT2, RERE, MBTPS1, DIP2A, EIF4ENIF1, ARCN1, CSE1L, QTMAN, DENND11, USP48, JKAMP, NPHP3, NLGN2, DENND5A, SNX19, LENG9, RPRD1A, PSMC2, KAT6A, HNRNPA2B1, PHF3, ZFHX2, REPS1, CDS2, SELENOT, GLG1, ADD1, SMARCB1, REEP5, KANSL3, MYO18A, EMSY, TULP4, MBNL2, CS, PUM2, RAB30, CDC73, ATG4B, NFKB1, ARHGEF1, USP14, ZFAND5, IPO13, RNF141, LONP2, BRWD1, OMG, CASC3, CTDSP2, KIF2A, FTH1, BACE1, PPP2R2D, NEK9, TIMMDC1, PLP1, HERC2, SAR1B, CELSR2, MED12, SEC16A, EMC1, STX16, YWHAZ, KMT2D, EPB41L1, MYCBP2, INPP1, BRD7, DIPK2A, SLC22A17, SOBP, HP1BP3, GRIPAP1, ITPRID2, ANAPC5, UBQLN1, USP40, HNRNPC, HMGXB4, ARL8B, CYTH1, SERINC1, BICRA, NUDCD3, PIAS1, CDK13, ADAM10, LUC7L, CRTC3, GOLGA1, EIF4G3, IWS1, NKTR, TBC1D12, TCF25, ACACA, CDC42BPA, USP8, KIAA0319L, CCNC, RBM26, LTBP3, ATP6V0A1, CPSF7, RALGAPB, TMBIM6, REV3L, EFCAB14, ZSWIM8, EIF5, UBE4B, ST3GAL5, HBS1L, CHD2, DIP2C, RNF38, DGUOK, SPOCK2, MAPK9, NCKAP1, CLCN6, CHD9, IP6K2, ZMIZ2, MADD, PDE7A, MAP3K2, TAB2, MSL2, MRS2, ZNF641, HDAC8, SENP6, KLHL24, PNISR, RB1CC1, SNX32, KIF1B, OFD1, TPR, BAZ2A, PRNP, ZNF644, CCNH, CSDE1, TSPAN7, RAP1A, SLC20A2, VEZF1, RALGAPA1, PHF10, TRIM32, SIK2, SLC25A27, MED13, RAB2B, ANKRD28, MTDH, CNNM2, ARID4A, PIK3CA, UBE3A, FERMT2, VAPA, TTC19, NAB1, PEG3, SNX9, RBM10, BLTP1, ACADSB, POU6F1, CCNY, MARCHF6, HSPA9, PPP4R2, MAPT, ATP5F1A, LENG8, MAPK10, NFIB, RNF13, LDLRAD4, DCTN2, TUT4, DCTN1, SPTAN1, MEF2D, LNPEP, RBM33, OGA, AP3M1, PPP1R12A, ATP6V1B2, SNRNP200, USP31, SMARCA2, AOPEP, EIF5B, RNF216, DIP2B, MAP2K4, ENSA, USP16, PSEN1, VEZT, GCLC, HSPA5, DTNA, CTTN, SPRED2, CBX1, SNX27, SYNRG, ANKH, SRRM1, GPBP1L1, EIF2D, PPP1R9A, CLK2, MORF4L1, TJAP1, TMEM245, MTSS1, SLF2, GPBP1, ADGRL1, KIF3A, INTS10, MGRN1, MAU2, MKLN1, PTPN12, DIDO1, FNBP4, YWHAQ, SMG7, FTO, MAPK14, TRMT13, CLIP1, RAB2A, HBP1, RAB1A, PKM, CEP97, MARK1, USP34, EIF4A2, TRA2B, ZBTB37, ZNF827, NR1D1, SPG7, GGA3, SRSF6, PITRM1, MXI1, MTHFD1, PPP2R3C, TSPAN3, NR3C1, FUT9, XRN2, MTMR4, CAPN7, UBE2R2, WDR41, UBR2, ARL6IP1, HNRNPH3, RAD23B, AGBL5, ZRANB2, TP53BP1, PTCD3, CDC42SE2, RAB12, USP54, FNTA, ARID2, ATXN2, UBR5, SRSF4, PGBD5, U2SURP, PXK, OCIAD1, ADD3, NSFL1C, MBNL1, KMT2E, ATXN7, SH3BP5, ASH1L, WHAMM, SRPK2, CDK17, ATXN2L, DNAJB2, RAD52, TBL1XR1, EIF3A, MACF1, TMOD2, KIF3C, HACD3, CDK12, ITSN2, CRBN, OMA1, ATAT1, ZNF317, AP3S2, DENND4A, SV2A, IBTK, ZMYND11, AIG1, KDM3B, IFFO1, S100PBP, ELOVL6, PSMB1, DCUN1D1, SF1, RFX7, HM13, LRRN1, CEP170, ZC3H11A, GRIA2, UBFD1, FRYL, SPTBN1, AFDN, KANSL1L, ARHGEF11, CBX5, PAQR3, TCERG1, CSGALNACT2, NDFIP1, JMY, GATAD2B, KANSL1, PSIP1, PRRC2B, VAMP2, CASD1, CLTC, RBFOX2, KRIT1, UBE2E3, MACO1, SUPT20H, KCTD13, HNRNPU, GNB1, MINK1, CPD, UBE2N, MPRIP, GPR137C, ARHGAP17, CTNND2, PHF12, ARID4B, GOLPH3, AFF4, BRAP, RAB11FIP2, ZZZ3, NRXN2, MARCHF7, USP11, DEK, NUDT5, ADGRB3, BTBD7, TEX10, NIPSNAP2, CNRIP1, SGIP1, CSNK1E, MAP3K7, ELMO2, ZNF148, ARHGEF40, MEF2A, ERP29, YLPM1, TMEM260, FAM133B, SNX5, XPO6, ZNF652, AP3D1, AMD1, POMT2, APPBP2, RAB5A, WAC, MSMO1, NUMA1, CALU, HIF1A, INTS6L, UBE2E2, NLGN1, AK3, TM7SF3, DOCK4, BTRC, PJA2, RTN4, BAZ2B, TAPT1, AGAP3, CNOT3, DVL3, PANK2, PRPF40B, RIF1, ERCC5, RAB22A, FYN, EIF4B, ARIH2, TTLL7, PSPC1, ANAPC4, TARDBP, FAM13B, APPL2, GCC2, CLASP2, CHD6, TMEM87A, HERC3, APP, C6orf62, HNRNPA3, C2CD5, CANX, STAMBP, DCAF5, GRIA4, DAZAP1, PRKAR1A, HIPK2

Column: elife-37551-supp7.xlsx-Granule_all-reported_gene_s
Caption: GWAS catalog with the cell-type specific regulatory regions identified from our human ATAC-seq data (**Supplementary file 7**)  Differentially accessible regions between human granule and basket neurons that contain single nucleotide polymorphisms (SNPs) associated with human disease.The column Multiple specifies whether a SNP has been linked to a specific disease/trait in at least two publications
Genes (392): TEF, DEXI, TRPV4, ATF7IP, ARL15, LRIG1, CRADD, UBXN2B, ZNF839, LMO2, NIBAN1, ADAMTS4, B4GALT6, PDZK1, RCC2, ZNF385B, NOC2L, CBL, GRAMD2B, NEURL1, RPS6KA1, CYB561D1, HECW1, MICB, PSD3, C5orf34, ASAP2, SEH1L, TNP1, FRYL, ZMIZ1, BSG, LYRM4, MGAT3, TREX1, C6orf47, TNIP1, C10orf67, MAPRE2, SPATS2L, DSTYK, FBXO22, ABRAXAS2, ELMO1, HSD17B12, ACTRT3, GPSM3, DPF3, SPATA20, VEGFA, EN1, TENT5A, C6orf118, CFAP418, MSRA, SCO2, NID2, PAK1, PRKCQ, C20orf203, MYH9, SLC8A3, FGFR1, LAMA5, RASA2, TLN1, TTC7B, CELF4, PECR, TSPAN14, SLC25A24, ANAPC10, POLG, LRRN2, FGF5, KDM6B, DDN, CANX, CARF, DCBLD1, TSEN15, DST, ENOX1, SLC34A1, NRXN3, ZFPM2, KAT7, NBEA, PSMA4, TINF2, FAM110B, LPP, TK1, KCNJ5, HLA-A, ANKRD55, ADAMTS17, CLU, NLGN1, FAIM2, BIN1, JAK2, STN1, SYT1, CLEC16A, MADD, COMMD10, TNPO1, RIMKLB, OCA2, EHD3, SPTY2D1, UNC5C, SPRY2, GEMIN2, PXK, GRID1, BAG6, TPMT, VTI1A, TREH, TMEM8B, SH3GL2, GNPTAB, PIK3R1, NYAP2, CSNK1G3, YDJC, REEP5, IMPA2, PDCD5, FIZ1, BICD1, ST3GAL1, FGGY, B4GALT2, GNA12, KCNK10, ANK3, DUSP29, RAPGEF6, RPS26, HECTD4, DAPK2, TRAM2, ARMC2, APMAP, S1PR1, GPX4, TRAPPC9, NLRP3, UBE2L3, PRNP, C2, OLFM1, SSTR4, DNAJC13, SLC2A12, B4GALT5, NRDE2, ATF6B, RPN1, NATD1, COL4A2, LAMC2, FADS2, CAST, VANGL1, GABRB1, HERC4, STAC, FAM177A1, DLGAP3, HDAC7, C1QTNF7, STOML1, ALG13, C11orf87, RRM2B, BDNF, CD59, CAMK2D, ZNF280D, FLT3, DKK3, TPM4, EGLN2, IL7R, C1S, JADE2, NEGR1, RFC5, NOL11, GNL3, PDE3A, ARHGAP1, EEFSEC, ASB7, JMJD1C, POU2F1, FARP2, CADM2, CNTN2, DDA1, MAPT, TUFM, MTMR7, SNCA, STX1B, FRA10AC1, HLA-B, RNPEP, SHBG, FNDC3B, EGLN1, CDO1, CBR3, TAGAP, ABLIM3, PCBD2, SSBP4, BHLHE41, AFF1, KSR2, PRIM1, IGSF9B, SERPINE2, NXPH1, ADAMTS13, FAABTP, LRRC4C, TFRC, UBASH3B, ATG16L2, ADAMTS7, PNKD, MAPRE3, ACCS, CAV1, DNAH2, ILRUN, TF, IBTK, CNPY2, FEM1C, AATF, RUVBL1, CCRL2, BEST3, DUSP1, TEX14, DBH, PRRX1, GLRX2, SPC24, NLRC3, DCAF5, DNAH5, LPL, HERC1, SLC2A4, PKHD1, PTCH1, KDM8, ATOH7, CNTN5, TULP4, BCL2, MEF2C, ZNF831, DNLZ, SF3A3, NAV2, IKZF4, PTBP2, SPRED2, CD164, SRP72, RSRC1, PRRC2A, SLC16A9, BAX, CD247, C1orf87, APOLD1, TLR4, CCDC121, ARFIP1, H1-10, TAX1BP1, AKTIP, HMGA1, OPCML, HOXD3, PLXDC2, HLF, ITGA11, LRCH1, ZBTB16, ACKR1, POMGNT2, CDH13, REL, HOXD9, RETREG1, ZBTB38, MAP3K7, H4C8, RPS6KC1, CDC25A, SNX13, LIPC, AKAP12, NUCKS1, PACSIN1, KALRN, TLL2, TMED9, ZNF433, KCNH7, MAML2, PTPRG, VCL, LTF, BCL6, LPIN2, OXER1, POFUT3, KCNH1, HIVEP2, DDRGK1, CA8, DAP, SERPING1, EP400, GPR78, ZMYND8, RIN3, MGMT, DAB2, TAFA5, NOAZFP, CEP128, MAP3K1, MEIS1, SLC25A44, UPP2, SLC35B4, VPS45, PIANP, C8B, ABCA1, GCK, ASB1, WDR36, IFIH1, ACBD4, COBL, GBA1, TENT4A, AK3, FOSL2, KLF12, RERE, BMP2, MAPK8IP3, LIPG, HOXC6, PAN2, GNAI1, BAG3, CACNB2, KCND3, ERLIN1, FADS1, BZW2, KCNIP1, KRCC1, MCM8, TRIB1, SOX17, BHLHE40, PSMA6, BTBD7, PPP4R3B, CYP51A1, COL4A1, ARHGEF10L, BTN2A2, ITGA8, PELO, RNF114

Column: elife-37551-supp7.xlsx-Granule_da-reported_gene_s
Genes (81): TAFA5, MEIS1, B4GALT6, IBTK, ELMO1, CELF4, TREH, LMO2, TRIB1, SLC2A12, VTI1A, ABLIM3, COMMD10, NRXN3, PTCH1, NID2, RAPGEF6, ATOH7, GPR78, STAC, KCNK10, ZNF385B, HLF, LAMA5, PKHD1, CAST, BAG3, PELO, HECTD4, MCM8, CACNB2, HIVEP2, DAB2, REL, ABCA1, TRAM2, SLC35B4, ALG13, PDE3A, MAPT, ZFPM2, ANK3, NLRP3, ILRUN, FGFR1, LPL, HMGA1, MTMR7, DPF3, MADD, SLC16A9, TRPV4, SLC8A3, MAP3K1, GNAI1, MAP3K7, UPP2, C1QTNF7, TPM4, SPRY2, CA8, NAV2, C8B, B4GALT5, MICB, HERC1, DAPK2, GABRB1, ANKRD55, NRDE2, ZNF831, TENT5A, ITGA11, SNCA, FGF5, RIN3, SOX17, NIBAN1, IGSF9B, C10orf67, BDNF

Column: elife-37551-supp7.xlsx-Granule_da-mapped_gene
Genes (83): EXPH5, RNF103-CHMP3, NRXN3, RIN3, ATOH7, SLC4A4, TRPV4, IGSF9B, MAPT, B4GALT5, RAPGEF6, PTCH1, MADD, GASK1A, IKZF2, DAB2, RP1, LMO2, HLF, AOAH, DPF3, NLRP3, OXSR1, DAPK2, ZFPM2, SLC2A12, TPM4, NAB1, SLC16A9, NIBAN1, CACNB2, MAML3, CHDH, CHURC1-FNTB, HECTD4, CAMK1D, UXS1, TRB, SLC8A3, LPP, HIVEP2, COL21A1, NAB2, ITGA11, ANK3, ILRUN, STAC, BAG3, GRAMD1B, TREH, KCNK10, TRAM2, CAST, GABRB1, LAMA5, TAFA5, DPP6, ADCK1, NID2, HIPK3, COMMD10, ZNF831, B4GALT6, MCM8, C8B, PDE1C, ABCA1, SLC35B4, SNCA, ALG13, MEIS1, FGFR1, HERC1, PKHD1, ABLIM3, NAV2, DENND1B, NRDE2, ELMO1, PDE3A, VTI1A, C10orf67, GNAI1

Column: elife-37551-supp7.xlsx-Basket_all-reported_gene_s
Genes (672): SCARB2, CEBPD, GRK5, MYB, BTBD7, MANSC1, COL8A1, NSF, SSBP4, AGA, ASAP2, PNKD, COLEC12, NIBAN1, TP53BP1, CCNJ, CSF1, MCPH1, MADD, MTARC1, JAK1, SLC16A9, GATAD2B, IREB2, ARNT, ACCS, PELO, EML6, DST, MRPS22, RBKS, DAB2IP, C2, CA10, MLXIPL, PPARGC1A, DPF3, BCL7A, TNPO1, MAGI2, POC1B, DYNC1I1, DLGAP2, IBTK, ACE, HLX, SERINC5, TENT4A, TAF4B, SEH1L, C1GALT1, PTH1R, TTC7B, ZFPM2, GCKR, DDA1, UBE2L3, LDLR, PRIM1, PLEKHM1, VPS13B, SRRM4, PDGFRL, COBL, MCM8, BACH1, ANK3, REEP5, FNIP1, DAP, LRP2, GLRX2, PCNX3, TINF2, GNL3, MERTK, CELF4, DGKI, WDR37, SCD5, SULT2B1, TRIM9, RDH5, NFIB, ZNF385B, GBA1, NOX4, JAK2, PHLDA1, CAV1, DNAH2, ZNF365, POU3F1, FAM177B, REEP3, CDO1, IL7R, SGCD, PLCD4, LAYN, IQCJ, MAPRE3, ICMT, APOA5, RNPEP, TNIK, NUCKS1, SLC35B4, SPRED2, GABRB1, ATXN1, AS3MT, TBX2, DUSP29, RASIP1, CANX, SLC34A1, SH3BGRL2, VAV3, H4C8, CDK6, RNASE4, DLGAP3, ITSN2, COL6A3, EP400, ZBTB38, PPM1F, PPM1K, C8B, HHAT, IKBKE, LYRM4, LRRC4C, HBS1L, WIPF1, ZBTB16, PPP4R3B, ACSL6, SLC45A4, CAMK2D, TRAF3IP2, ELAPOR2, AHR, GCK, ANAPC10, SORCS3, CCDC141, ACVR1B, COL4A1, PIK3R1, NEGR1, HSD17B12, BZW2, SPATA2L, ATP5PO, ZEB2, KCNIP1, CBR3, FCRLB, LRIG1, CLCN6, CD59, RPS29, HLA-DPB1, RIMKLB, PRMT6, NATD1, DAPK2, B4GALT2, GZMM, ZNF280D, KLHL23, RPS26, ZNF273, PTBP2, IQGAP2, S1PR1, TRAF3, COLGALT2, CENPC, CYP7A1, GNA12, KIF1B, TTYH1, IRX1, TMEM229B, RASGRP3, C6orf47, FADS1, LGR4, FCER1G, MYH9, KCNG1, DNER, ANO4, CFDP1, SYT1, DDN, LMNB1, H1-10, TANC1, CHRNA3, HLA-DQB1, LPIN2, AK3, TRAPPC9, ZNF839, GPSM3, EGLN1, BTNL2, CREBL2, MYO3B, KDM8, BAG6, MBP, FARP2, RPN1, DRC8, CCL4L2, MAPT, HAP1, CDH1, BLTP3A, DCPH1, CMPK1, PCBD2, TAGAP, EFNA1, FAIM2, SBNO2, MMACHC, TIMP2, EN1, ZFHX3, SOX6, PEX5L, KIRREL3, PHGDH, MAPK8IP3, FADS2, ZFP36L1, ETS1, TENT5A, C20orf203, ANKRD6, LPAR3, SCO2, RPH3A, CROCC, ANKRD55, RHOBTB1, NPC1, TNFAIP1, ANLN, RGS6, POLD3, FEM1C, FGFR2, TSPAN9, IFNGR2, TYMP, ATOX1, TMCO1, CDH9, HSD17B6, POLG, PIANP, PTCH1, ACBD4, GPC6, MAP3K13, TIPARP, DDRGK1, SPATA20, NMNAT3, ADO, ARFIP1, ARMC2, DUSP1, VCL, RCBTB1, C1QTNF7, SLC9A9, NEO1, ANGPTL3, RPAP3, FEZ1, EEFSEC, DNAAF1, BHLHE41, FGF5, CAAP1, DNAJC13, TEX14, ATG16L2, PDGFRA, DSTYK, CSGALNACT1, VPS45, CCR6, HLA-A, ITGA8, WRAP53, COLEC11, RSRC1, RIN2, E2F2, HCN4, HBB, FLT3, ZMYND8, CARF, MROH6, SHBG, CLEC16A, KRCC1, CD40, SF3A3, MTMR12, VLDLR, SOST, PDE5A, F5, LPA, ADCY5, ASB1, SEC14L1, GRID1, CNPY2, KSR2, DMRT3, PDE4D, ARAP2, LIMA1, GALNT17, CACNB2, CTSH, MAFB, POFUT3, R3HDM4, ADAMTS13, KLF3, PRSS1, DFFA, BMAL1, KCNK10, MOBP, APMAP, GATA3, KALRN, DOCK1, ADAMTS4, RCOR1, AKTIP, PSMA6, PDCD5, DPP6, SORT1, RASA2, LCAT, B4GALT5, TRMT9B, ADORA3, MTX1, MYO16, KDM6B, TSEN15, ADAMTS7, ADH7, TREX1, TNFSF12, GRAMD1B, C10orf67, BSND, FIZ1, FTO, IKZF4, RAP1GAP, ATF6B, ALDH4A1, EGLN2, CBL, LIPC, ITPR3, RAD50, HDAC7, MGAT3, SHARPIN, SNCA, SLC25A24, EHD3, TRAM2, LRRK1, SDCCAG8, ITPK1, MARK3, SCYL1, VANGL1, RORA, BIN1, CERS6, PLD1, BMP2, PAN2, PLXNA4, RASAL2, PGS1, XXYLT1, HECW1, ICA1, RGS12, PSAT1, SPC24, FAABTP, COL4A2, BSG, RMC1, CDC25A, CD164, LRCH1, REL, THADA, FAM177A1, DCAF5, PXK, CD247, ABRAXAS2, FUT2, ELL2, PTPRM, PAK1, ARAP1, HLA-C, UBASH3B, RBM19, SLC38A3, SPTY2D1, NRP1, PCSK2, RNF144A, SIAE, ANGPT1, SWAP70, VSX2, SLC22A5, RRM2B, FAM167A, FGF1, ARL15, TFAP2B, ZNF433, CEP128, TNR, ACKR1, C5orf15, IVL, IPMK, GPX4, CNTN5, SH3GL2, NPEPPS, ADAMTS9, CYP51A1, STN1, SCGN, TBC1D4, TSHR, SMG8, BCL7B, PLA2G15, MAST4, CYP19A1, NLRC3, DYSF, F13A1, DIP2B, TFEB, PECR, LARGE1, BOD1, EXOC3L4, TSPAN2, PHF19, KLF12, KAT7, SLC25A44, KLKB1, SH3TC1, SELENOO, JMJD1C, OPCML, CACNA2D2, C5orf34, RCAN2, YDJC, RCL1, CLU, SLC22A23, DUSP10, SLC2A4, GALNT14, KCTD2, SPRY2, CHRNB4, TCF25, WDR36, DEXI, CSNK1G3, SCN3B, MAP3K7, SLC4A1AP, TXK, NXPH1, BHLHE40, SP5, GEMIN2, G6PC2, NRG1, MTCL1, LAMA2, BAALC, TUFM, EDA, CCDC121, CADM3, MRPS23, CDH4, PARP11, ARID1B, DNAAF2, GNG11, VWA5B1, TEF, CAMTA1, NOC2L, MAP7, ATF7IP, IMPA2, MGMT, SASH1, IP6K3, CAPN2, RETREG1, SCUBE2, HPS4, SLC2A13, FGF21, HK1, AMPD3, RNF114, JADE2, PLEKHH1, MUC4, ABLIM3, MRAS, NREP, NCOR2, AFF1, TAX1BP1, PDE3A, ANKRD16, CA8, LCORL, TMED9, STRN, CACNA1D, TMEM258, TIMP3, SLC2A9, ST3GAL4, ZNF831, LIPG, SYNGR2, NASP, HERC4, NID2, TK1, GOT1, LYPLAL1, PSMA4, CUX1, MRC1, TBX6, ISL1, ERLIN1, PRRX1, FLNB, NUDT12, TMEM182, TLL2, PRRC2C, HHIP, GRAMD2B, TFRC, SDK1, CRTC3, ERRFI1, JAZF1, FBXO22, ADCY2, GNLY, VARS2, ARHGAP18, IGFBP3, GNPTAB, BAX, GALNT2, DMD, SPATS2L, SYK, FNDC3B, SIK3, SFMBT1, HTR2A, AATF, UNC5C, ENOX1, TRPS1, C1S, BOC, GAS1, PRRC2A, CFAP418, AP1B1, BMP6, DAPK1, ANKDD1B, MSRA, HECTD4, SSTR4, ADAMTS17, GBE1, FERMT2, TSPAN14, BCL6, CNTN2, NOL11, MEF2C, MAP3K1, CHD7, FGGY, SLC2A12, BDNF, POMGNT2, IL6R, CELSR2, ABCA1, ST3GAL1, NBEA, UBXN2B, GNAS, SPATA13, CRB1, DCLK1, ARHGAP1, APOLD1, ZMIZ1, PEMT, PCDH9, ACP5, OXER1, NOAZFP, DKK3, VEGFA, RUVBL1, SMARCA4, CENPW, VTI1A, FRYL, TPMT, RIN3

Column: elife-37551-supp7.xlsx-Basket_da-reported_gene_s
Genes (179): CAMTA1, CAPN2, SPATS2L, CTSH, TBX6, ARHGAP18, DCLK1, RGS6, TAF4B, GNA12, VAV3, LCAT, KAT7, HCN4, CEBPD, PAK1, DGKI, TAX1BP1, XXYLT1, SLC25A44, PHLDA1, CCDC141, IP6K3, UNC5C, SLC45A4, HHAT, PARP11, PPARGC1A, SLC34A1, EHD3, MBP, HDAC7, APOA5, TSPAN14, ICA1, MYO16, AGA, GNAS, DOCK1, FGF5, DIP2B, DDA1, MRPS22, ADAMTS9, ZMIZ1, SLC22A23, SLC9A9, POU3F1, DNER, POLG, AFF1, CACNA2D2, GPC6, VWA5B1, MOBP, ANGPTL3, PRMT6, FLNB, CYP7A1, FERMT2, JAK1, GATAD2B, LRRK1, FEZ1, CROCC, IREB2, TNFAIP1, SFMBT1, NASP, CHRNA3, SLC4A1AP, IQCJ, HLA-DQB1, PTH1R, UBE2L3, PDE3A, BAALC, BMAL1, TNIK, SH3BGRL2, SLC2A13, HLX, FGF1, SPRED2, AKTIP, NFIB, PLCD4, DLGAP2, RCBTB1, ISL1, MAP3K13, WDR37, CD247, NLRC3, LPA, IRX1, FTO, CLEC16A, FAM177B, ACKR1, SMG8, RETREG1, MRAS, RORA, ABCA1, HLA-DPB1, WRAP53, ADAMTS4, SORCS3, REEP5, VEGFA, SBNO2, F13A1, GBA1, BSG, AATF, EGLN1, PNKD, LIPG, HBB, DAPK1, ACBD4, SLC2A9, ABRAXAS2, TUFM, MAPK8IP3, GALNT17, RTEL1, MARCHF1, ANKRD16, ITSN2, CSGALNACT1, CLU, RIN2, FCRLB, POFUT3, SF3A3, DNAH2, FAM167A, ELAPOR2, CCR6, TMEM182, SOX6, MRPS23, EDA, PSMA4, CLCN6, IL7R, GCKR, COL8A1, NRG1, BLTP3A, PPM1F, BCL7A, CENPW, LMNB1, KDM6B, KLKB1, YDJC, GAS1, SLC25A24, ANGPT1, MTX1, CAAP1, CMPK1, CA10, DPP6, ZFP36L1, CCL4L2, NPEPPS, GRAMD1B, BMP6, NID2, SCGN, GNPTAB, KDM8, OXER1, NUCKS1, CBR3
